Paper: PMC2847514
Source: Rummagene, which extracts columns of genes from supplementary tables. Genes are given as human symbols even where the study used another organism, and not in the table's order.

Column: v1.xml-Table_1-Gene
Genes (26): TYK2, ITGAM, PDCD1, FCGR3A, ICA1, CRP, PTTG1, ATG5, TNFAIP3, TNIP1, BLK, FCGR2A, TREX1, UBE2L3, FCGR2B, PTPN22, TNFSF4, PXK, C2, PHRF1, BANK1, C4A, FCGR3B, STAT4, NMNAT2, IRF5
